Paper: PMC12333283
Source: Rummagene, which extracts columns of genes from supplementary tables. Genes are given as human symbols even where the study used another organism, and not in the table's order.

Column: 12917_2025_Article_4957.nxml-Table_4-Nearest_gene
Genes (17): ATXN1 BABAM2 CCNH CDKL4 FAM110B GNAQ LALBA MDFIC NFATC1 NOP14 PBRM1 PIP SKAP1 SLC7A1 SORCS3 SVIL TMEM38B

Column: 12917_2025_4957_MOESM1_ESM.xlsx-Splicing_site_prediction-Splicing_site_prediction_for_SNPs_located_in_the_intron_regions_of_annotated_genes
Genes (10): BABAM2 CDKL4 GNAQ NOP14 PBRM1 PIP SKAP1 SLC7A1 SORCS3 SVIL

Column: 12917_2025_4957_MOESM1_ESM.xlsx-Promoter_prediction-Promoter_prediction_for_SNPs_located_in_the_upstream_and_downstream_regions_of_annotated_genes_or_in_intergenic_regions
Genes (7): ATXN1 CCNH FAM110B LALBA MDFIC NFATC1 TMEM38B
